Paper: PMC11995710
Gene lists read by software from the paper's tables and supplementary files (Rummagene). Names were converted to human gene symbols, whatever the organism studied; row order is not kept.

Column: main.nxml-Table_1-Locus; mmc1.xlsx-h2-Unnamed_3; mmc1.xlsx-lipid_species_associations-Lipid_species_associations_of_variants_included_in_disease_association_analysis_Column_descriptions_are_listed_below; mmc5.xlsx-S4-Supplementary_Table_4_Potential_causal_genes_at_11_high_impact_loci_Gene_assigment_based_on_previous_candidate_genes_assigned_by_Fauman_and_Karjalainen_et_al
Genes (9): ABCG8 APOE CERS4 FADS2 GLTPD2 LIPC NTAN1 TMC4 ZPR1

Column: main.nxml-Table_1-Candidate_causal_gene_s; mmc5.xlsx-S4-Unnamed_5
Genes (7): CERS4 GLTPD2 LIPC MBOAT7 PDXDC1 SGPP1 SPTLC3

Column: mmc5.xlsx-S6-Unnamed_16
Genes (230): ABCA1 ABCA6 ABCB1 ABCG8 ABO ACSS1 ADAM15 ADCY5 ADH4 ALDH1L1 ANGPTL4 ANKH ANKRD17 APOB APOE APOH ARHGAP10 ARNT BACH2 BANP BCAT2 BCL7B BNC2 BRCA2 C10orf62 CALCRL CD300LG CDA CDKAL1 CELSR2 CEP89 CETP CHMP1A CLTCL1 COBLL1 CPS1 CPT1A CSNK1G3 CYP24A1 CYP26A1 CYP7A1 DAB2 DACH1 DCAF6 DCDC1 DGKB DNAH11 DNAH12 DNAJB12 DOCK7 DR1 DSCAM DSTYK DUSP22 EBF1 EHBP1 ELOVL2 F12 FADS1 FAM117B FAM24A FBXL20 FBXO4 FCHO2 FTO G6PC2 GADD45G GADL1 GALNT2 GATM GBF1 GCK GCKR GCSH GIMAP7 GLDC GLS GLTPD2 GLUD1 GPAM GPR146 GPR180 GRB10 GSK3B GSTA5 HAL HES4 HGFAC HMGCR HNF1A HORMAD2 IL38 ILRUN INS INSIG1 INSIG2 INSR JMJD1C KCNK16 KDF1 KLF14 KLKB1 KNG1 KPNB1 LARP4B LILRA3 LIME1 LIPC LIPG LMO1 LNPK LPA LPL LRRC39 MACF1 MACO1 MAFB MAP2K2 MARCHF8 MBTD1 MC4R MED23 MEP1B MISFA MOGAT2 MSL2 MTARC1 MTNR1B MVK MYLIP NDRG1 NFATC1 NR1H3 NRG4 NTAN1 NYNRIN ORM1 PAH PCK1 PCSK6 PCSK9 PDE3B PEX10 PFKFB2 PFKP PGM2L1 PGS1 PHGDH PHTF2 PKD2L1 PLA2G12A PLA2G6 PLCL1 PLRG1 PLTP PNLIPRP2 PNPLA3 PNPLA7 PON1 PPARG PPDPFL PRKAG3 PROX2 PSPH PTER PZP RAC1 RBPJ RREB1 RSPO3 SCART1 SERPINA1 SFXN1 SGMS1 SGPP1 SH2B3 SLC13A5 SLC16A10 SLC16A7 SLC1A4 SLC25A47 SLC2A2 SLC30A8 SLC36A2 SLC38A4 SLC39A4 SLC39A8 SLC47A1 SLCO1B1 SNX13 SNX5 SOAT2 SOCS1 SOX17 SPRYD4 SPTLC3 SRPRB ST3GAL4 STC1 STK11 SYNJ2BP TAT TCEA3 TFCP2L1 TFDP2 TIMD4 TM6SF2 TMPRSS11E TNFRSF13B TNP1 TOMM40L TRAF3 TRIB1 TRIM48 TRIM5 TRIM59 TRPS1 TTC39B UBASH3B UBE2L3 UMOD UNK VEGFA VTN WDHD1 XYLB ZNF329 ZNF579 ZNF875 ZPR1

Column: mmc5.xlsx-S6-Unnamed_17
Genes (252): ABCA1 ABCA6 ABCB1 ABCB8 ABCG8 ABO ACOX1 ACSS1 ADAM15 ADCY5 ADH4 ALB ALDH1L1 ANGPTL1 ANGPTL3 ANGPTL4 ANKH APOA2 APOA5 APOB APOE APOH ARHGAP10 ARL15 BACH2 BANP BCAT2 BNC2 BRCA2 CALCRL CBARP CCDC18 CCND2 CD300LG CDA CDKAL1 CERS2 CETP CHMP1A CPS1 CPT1A CSNK1G3 CYP24A1 CYP26A1 CYP2E1 CYP2W1 CYP7A1 DAB2 DACH1 DAGLB DBT DCAF6 DCDC1 DGAT2 DGKB DNAH11 DNAH12 DNAJB12 DSCAM DSTYK DUSP22 EBF1 EHBP1 ELOVL2 ELOVL3 ERBB2 F12 FAM117B FAM24B FCHO2 FGB FTO G6PC2 GADD45G GADL1 GALNT2 GATM GCH1 GCK GCKR GCSH GLDC GLS GLS2 GLTPD2 GLUD1 GPAM GRB10 GRB14 GSK3B GSTA2 HAL HES4 HGFAC HMGCR HNF1A HOGA1 HORMAD2 HPN IGFBP5 IL38 ILRUN INS INSIG1 INSIG2 INSR IRF1 IRS1 ITIH4 KCNK16 KLF14 KLKB1 KNG1 KPNB1 LARP4B LCT LDLR LDLRAP1 LIPC LIPG LMO1 LNPK LPA LPL LYPLAL1 MACF1 MAFB MAP2K2 MARCHF8 MBOAT7 MBTD1 MC4R MED23 MEP1B MISFA MLXIPL MRTFA MTARC1 MTNR1B MYLIP NAT8 NDRG1 NFATC1 NR0B2 NR1H3 NRBF2 NRG4 NYNRIN ORM1 OXCT1 PAH PCCB PCK1 PCSK1 PCSK6 PCSK9 PDE3B PDHX PDXDC1 PFKFB2 PFKP PGM2L1 PGS1 PHGDH PIP5K1B PLA2G12A PLA2G6 PLCH2 PLCL1 PLTP PNLIPRP2 PNPLA3 PNPLA7 PON1 PPARG PPDPFL PPM1K PPP1R3B PRKAG3 PROX1 PROX2 PSPH PTER PTPN12 PZP RBPJ RREB1 RSPO3 SACK1C SCD SERPINA1 SERPINF2 SFXN1 SGMS1 SGPP1 SH2B3 SLC13A5 SLC16A10 SLC16A7 SLC1A4 SLC22A14 SLC25A1 SLC25A29 SLC25A34 SLC2A2 SLC2A4RG SLC30A8 SLC36A2 SLC38A4 SLC39A2 SLC39A4 SLC39A8 SLC47A1 SLC6A13 SLC7A9 SLCO1B1 SMC4 SNX13 SNX5 SOAT2 SOCS1 SORT1 SOX17 SPTLC3 SRPRB ST3GAL4 ST3GAL6 STC1 SYNJ2BP TAT TCEA3 TFCP2L1 TGDS TIMD4 TM6SF2 TMPRSS11E TNFRSF13B TRAF3 TRIB1 TRIM48 TRIM5 TRPS1 TTC39B UBASH3B UBE3B UMOD VEGFA VTN YDJC ZNF329 ZNF579 ZNF875
